Paper: PMC9823332
Gene lists read by software from the paper's tables and supplementary files (Rummagene). Names were converted to human gene symbols, whatever the organism studied; row order is not kept.

Column: nutrients-15-00193.nxml--Gene_ID
Caption: The expression of AP-1 factors related to tumor growth and proliferation was confirmed (**Table 4**)  Expression comparison of AP-1 factorsCENSG00000075426ENSG00000125740ENSG00000130522ENSG00000170345ENSG00000171223ENSG00000175592ENSG00000177606ENSG00000140044ENSG00000115966ENSG00000170653
Genes (10): ATF2 ATF7 FOS FOSB FOSL1 FOSL2 JDP2 JUN JUNB JUND
